Source: Rummagene, which extracts columns of genes from supplementary tables. Genes are given as human symbols even where the study used another organism, and not in the table's order.

Genes (22): DRD1, HTR2C, ANK3, ADRB2, GSTM1, PER3, XBP1, DRD2, MAOA, BDNF, RORB, EGR3, NR1D1, GSK3B, TRPM2, GSTZ1, COMT, GSTT1, HTR2A, CACNA1C, SNAP25, GAD1
Column: kkac009_Supplemental_File.docx-2-Overlapped_gene

Paper: PMC11044809
